Source: Rummagene, which extracts columns of genes from supplementary tables. Genes are given as human symbols even where the study used another organism, and not in the table's order.

Genes (9): SP1, NRF1, EGR1, E2F1, MAZ, ZNF263, ZNF143, YY1, E2F4
Column: sciadv.ade2675.nxml--TF
Caption: variants that likely affect gene expression by altering transcription factor binding sites (TFBSs) (see **Table 2**)  Variants identified in upstream Factorbook TFBSs.The affected gene, transcription factor type, and family with the variant are shown. Genes shown in bold were validated in the second cohort. Genes underlined were validated by in vivo screeningEGR1SP1EGR1, MAZMAZUA2E2F4ZNF263E2F1UA3ZNF143NRF1YY1

Paper: PMC10146888
